Paper: PMC12890616
Gene lists read by software from the paper's tables and supplementary files (Rummagene). Names were converted to human gene symbols, whatever the organism studied; row order is not kept.

Column: fendo-17-1739944.nxml-Table_1-Gene
Genes (10): ARF1, GAPDH, MAP2K1, MAP2K2, MAP3K8, MAPK1, MAPK3, MET, PLAU, SLC5A5
